Paper: PMC3306320
Gene lists read by software from the paper's tables and supplementary files (Rummagene). Names were converted to human gene symbols, whatever the organism studied; row order is not kept.

Column: pone.0032455.s010.xlsx-BTA6-Gene_Symbol
Caption: of each gene in the BTA6 is reported in Figure S2 (for details see **file S4**)  Number of DEG, calculated impact per gene (average log2 fold change relative to −30d from 1 to 120 day in milk × −log10 post-hoc P-value) for BTA6, 14, 5, 23, and 12. Reported are also the results from the enrichment analysis for each chromosome using DAVID.(XLSX)  Click here for additional data file
Genes (103): CSN3 CSN1S1 KLF3 TET2 ATP8A1 TBC1D1 ANXA3 GNPDA2 TAPT1 NELFA NOP14 SLC9B1 AIMP1 H2AZ1 PKD2 SLIT2 CXCL13 ENOPH1 NUDT9 AP1AR CCNI PPM1K KIT YTHDC1 FRYL WDFY3 CASP6 ABCG2 RAP1GDS1 SLAIN2 STATH SRP72 FBXL5 RNF4 GNRHR GRSF1 LAMTOR3 LRPAP1 SLC34A2 MSX1 CPEB2 BBS7 EPHA5 CYP2U1 EVC2 CAMK2D TMEM150C GABRA2 LAP3 GABRB1 ELOVL6 SLC39A8 SCARB2 PTPN13 G3BP2 ANXA5 EIF4E SPP1 CXCL2 HNRNPDL CTBP1 OCIAD2 CSN2 GRK4 CXCL10 TBC1D14 UGT2A3 CNOT6L ADH1C SGCB ATP5ME ABRAXAS1 SULT1E1 MXD4 INTS12 HOPX PLAC8 CFI SEC31A TEC WDR19 TMEM165 NAAA FAM13A ADH6 DAPP1 PDLIM5 SPARCL1 MANBA SPON2 AFP TMEM128 USO1 BTC COMMD8 REST BOD1L1 PDE6B PAICS MED28 CD38 PDS5A COL25A1

Column: pone.0032455.s010.xlsx-BTA14-Gene_Symbol
Genes (84): ASPH MYC SHARPIN HEY1 TRPS1 SNTB1 MRPL13 LY6D SLA LRRCC1 KHDRBS3 CSF2RA COL22A1 UQCRB NBN MED30 RPL8 MTDH KLF10 ZFTRAF1 PEX2 SLC45A4 FABP5 SQLE FABP4 CEBPD TPD52 EFR3A MAF1 COMMD5 ZNF572 DPYS EIF3E NSMCE2 GLI4 IMPA1 NCALD STK3 ARHGAP39 ZFHX4 EMC2 CA8 OSGIN2 NTAQ1 TP53INP1 ZHX2 EIF3H HSF1 SDCBP CA13 CA1 AZIN1 EXT1 MATN2 LYNX1 RAB2A ST3GAL1 RPS20 ADCY8 OXR1 CYRIB DERL1 YWHAZ NAPRT EEF1D CCNE2 DENND3 UBR5 GPAA1 FBXO32 NDUFB9 LYPLA1 CDH17 TRAM1 MCM4 PPP1R16A TCEA1 CHD7 SDC2 FBXL6 PYCR3 SNAI2 INTS8 CYP11B2

Column: pone.0032455.s010.xlsx-BTA5-Gene_Symbol
Genes (201): RACGAP1 RAC2 ANO6 IL23A TMPO C1QTNF6 PTGES3 KRAS YBX3 PIP4K2C ADIPOR2 GNPTAB MYF5 NFYB ARFGAP3 CLSTN3 NOP2 CYB5R3 ARF3 PTPRR SCAF11 CBX5 CHADL NT5DC3 HMOX1 DCN PVALB NAB2 CKAP4 EIF3L SLCO1A2 PEX26 KCNJ8 FOXJ2 VDR ESYT1 MB HDHD5 DDX23 TMCC3 CREBL2 CRY1 PHLDA1 PEX5 TPI1 MRPL51 BTG1 NUP50 FKBP4 PDE1B KRT8 MCAT NDUFA6 DCTN2 ERC1 CDC42EP1 ATF4 ITFG2 SLC25A17 TST ERGIC2 EIF4B KDELR3 EIF3D ITGA7 GPR19 KLHL42 LEMD3 DUSP6 PRDM4 PDGFB CS CCDC59 NELL2 LUM SDR9C7 MYF6 BORCS5 OSBPL8 RAD52 TNFRSF1A KLRD1 USP5 MFAP5 TNRC6B CAND1 M6PR LGALS1 TMEM117 NCKAP5L MDM2 XPNPEP3 LIMA1 POLR3H AICDA TBC1D15 OS9 FKBP11 TRIOBP STAC3 MMP19 MGP SPSB2 FGD4 LPAR5 ST13 BCAT1 ASCL1 SCUBE1 SUN2 MIP VWF ANKRD54 USP15 ITGB7 UBE2N FBLN1 H2AJ CNOT2 GGA1 CBY1 PTPRB LPCAT3 CHD4 APOLD1 MYL6B SLC11A2 BLTP3B ATP2B1 MANSC1 CD9 LTA4H TUBA1A SINHCAF CCT2 LALBA PLEKHA5 SLC61A1 CACNB3 PPFIBP1 TIMP3 PTHLH C1R CSNK1E MRPL42 AAAS GAPDH HSP90B1 TMEM106C A2M STAT6 CD4 DUSP16 NAV3 RAB3IP CD63 APOL3 RPS19BP1 WASHC3 BPIFC RASSF3 SPIC MCM5 IGF1 NUP37 PRPH ASIC1 RHEBL1 SYCP3 CCNT1 SLC39A5 HOXC11 CPSF6 RPL3 XRCC6 IKBIP TAB1 KRT5 SLC16A7 NUDT4 LTBR TM7SF3 SLC38A2 TOB2 LMO3 PFDN5 ST8SIA1 DDX17 PRPF40B DRC2 GPR162 TTC38 MGST1 NECAP1 DAZAP2 GTSF1 POLR3B ERBB3 PKP2 MYL6 RBMS2

Column: pone.0032455.s010.xlsx-BTA23-Gene_Symbol
Genes (122): PPT2 CDC5L PSMB8 TBCC TFAP2A STK38 IP6K3 UBD CPNE5 VARS2 SRF DHX16 RXRB C4A GSTA4 JARID2 SNRNP48 TREM1 PPP1R10 DDAH2 PRL PPP2R5D SLC25A27 VARS1 C2 MYLIP DDX39B PRR3 TNF SNRPC GMNN ZFP57 VPS52 SLC29A1 ELOVL5 GLO1 ENPP5 ENPP4 HSD17B8 TCF19 DSP NEDD9 RIPK1 MRS2 LRRC1 ZKSCAN8 EXOC2 HDGFL1 HLA-DOA HMGA1 RNF144B HLA-DMA ITPR3 ZSCAN26 BPHL GUCA1B ILRUN TXNDC5 GNL1 H1-3 DEK EFHC1 APOM SRPK1 HSP90AB1 GPLD1 PRP4K EHMT2 DDR1 CUL7 ATF6B BTN1A1 TMEM63B TRAM2 FARS2 IER3 RPS18 CLIC1 TMEM14A ABT1 POU5F1 FGD2 PIM1 GSTA1 COL11A2 CCHCR1 ABHD16A RHAG PTK7 TJAP1 PAK1IP1 BMP5 RNF5 KCNK5 TFEB DAXX NUDT3 LY6G6C SLC44A4 CDSN NCR3 FOXP4 PSMG4 RPL7L1 SERPINB6 BAG2 AGER GMPR RCAN2 PPARD ANKS1A PFDN6 POLR1H DAAM2 PLA2G7 TMEM14C TAP1 AIF1 RPP40 CUTA MRPL14 CDKN1A

Column: pone.0032455.s010.xlsx-BTA12-Gene_Symbol
Genes (77): COL4A1 SPRY2 GJB6 RBM26 ZC3H13 SLC7A1 ESD TSC22D1 DNAJC3 NUP58 TFDP1 TGDS SPART PHF11 GJB2 FLT3 ATP11A CKAP2 RCBTB1 EDNRB ELF1 SUPT20H FRY MIPEP WDFY2 DGKH CCNA1 COL4A2 GTF2F2 UBL3 ZMYM5 SLC25A5 CUL4A CDC16 N4BP2L2 AKAP11 LCP1 STARD13 WBP4 HSPH1 SLC46A3 NDFIP2 ITM2B SUGT1 POMP MYCBP2 MPHOSPH8 CARS2 LMO7 PCID2 RAB20 ARHGEF7 TPP2 ANKRD10 MED4 SLC10A2 POSTN MBNL2 SLC9D1 KLF5 ALG5 EBPL SPATA13 COG3 UBAC2 MICU2 PAN3 THSD1 DCT F10 DNAJC15 ARPC1B KBTBD6 MTMR6 POLR1D KPNA3 SERP2
